Gene lists read by software from the paper's tables and supplementary files (Rummagene). Names were converted to human gene symbols, whatever the organism studied; row order is not kept.

Genes (11): BBS9, C12orf57, C2, C3, C4A, C5, C6, C7, C9, PLAC8, SUPT20H
Column: jm4c01095_si_001.pdf-13-Atom_1; jm4c01095_si_001.pdf-14-Atom; jm4c01095_si_001.pdf-21-Atom

Genes (9): C12orf57, C2, C3, C4A, C5, C6, C7, C9, SUPT20H
Column: jm4c01095_si_001.pdf-14-Atom_1; jm4c01095_si_001.pdf-16-Unnamed_2; jm4c01095_si_001.pdf-21-Atom_1; jm4c01095_si_001.pdf-22-Unnamed_2

Genes (8): C2, C3, C4A, C5, C6, C7, C9, SUPT20H
Column: jm4c01095_si_001.pdf-16-Unnamed_1; jm4c01095_si_001.pdf-22-Unnamed_1

Genes (10): BBS9, C12orf57, C2, C3, C4A, C5, C6, C7, C9, SUPT20H
Column: jm4c01095_si_001.pdf-20-Atom_1

Paper: PMC11320645
